Paper: PMC5553738
Source: Rummagene, which extracts columns of genes from supplementary tables. Genes are given as human symbols even where the study used another organism, and not in the table's order.

Column: pone.0181875.s004.xlsx-GENEREPOL_ListeSNP2Check_120620-Unnamed_18
Caption: to detect any major influence of common SNPs in these genes in our study (**S1 Table**)  Results of GWAS showing SNP identified in previous studies as being associated with QT duration [36] or T wave morphology [37] selected on ΔQTcF, normalized ΔTpTe, ΔTAmp phenotypes on the overall discovery cohort (n = 489).(XLSX)  Click here for additional data file
Genes (37): ANKRD9, ATP1B1, ATP2A2, CAV1, CNOT1, CREBBP, DPT, ELP6, FADS2, GALNT8, GBF1, GMPR, IGF1R, KCNA7, KCND3, KCNE1, KCNH2, KCNQ1, KDM1A, KLF12, LAPTM4B, LIG3, LMF1, MEF2D, NCOA2, NFIA, NOS1AP, PLCL1, PRKCA, RNF207, ROS1, SCN10A, SCN5A, SLC4A4, SOX5, TCEA3, TRPC4AP
